Paper: PMC11675254
Source: Rummagene, which extracts columns of genes from supplementary tables. Genes are given as human symbols even where the study used another organism, and not in the table's order.

Column: genes-15-01609.nxml-Table_3-Ensembl; genes-15-01609.nxml-Table_3-Gene
Genes (11): BMP2, CDK6, DSCAML1, KCNQ3, MECOM, NPTX1, PCDH9, PTEN, RELN, RPS6KA3, TRPC4
